Paper: PMC11116567 (part 1 of 2)
Source: Rummagene, which extracts columns of genes from supplementary tables. Genes are given as human symbols even where the study used another organism, and not in the table's order.

Column: Table_3.xlsx-DEGs_in_CG-vs-IG24-Symbol
Genes (2341): RIPK1, GPD1L, PPARGC1A, ASB1, ISG20L2, BHMT, CFD, UBE2D2, RGS2, SMAP2, TGM1, RRP1B, ZBED8L, ZFHX3, GLI3, CCDC91, LFNG, UBE2N, ITPR3, SLC2A13, GPR141, KLHL11, TSPAN13, ZNF7, ADGRL4, MUC6, AKR1C3, PDE6C, ITGAE, FFAR4, MTMR11, KANK4, KREMEN2, UQCC6, TPD52L1, HYAL4, PSMC3IP, AGXT2, TACC2, TMPRSS9, VSIG10, TEAD1, MTF1, SEMA4A, RCC1, SLC8A1, RNF19B, HOXB4, FBXO36, PIK3R3, ANKDD1A, WLS, MAT1A, TNFSF8, HSPA4, FNDC8, NIT1, HARBI1, RALYL, NLRP3, SGK3, STING1, VEGFC, USP13, RASD2, ZZEF1, HS1BP3, SLC35F5, TSPAN12, BOC, BBOF1, SENP1, CRISP3, SLC7A3, RUVBL1, KCNA5, WNT4, CMPK2, ZGRF1, PPBP, SFTPD, CHAC2, LIPH, TUBA1C, ASB2, ADAMTS7, PLD2, TRMT5, FBLN1, PACSIN3, WDR88, GPC1, EPO, ZNF536, MMRN1, PITPNA, ARG1, TNFRSF21, GINM1, SUMO1, DEPDC5, HPN, FLT1, SLC22A2, ZC3H12B, PPP3CA, IL1R2, NHS, IMPG2, DUSP10, GOLGA5, SMIM15, STC2, NFKB2, HACE1, XYLB, AGRN, FBP2, EXOC6, CST7, PSMA2, JAK3, CD1D, BAZ1A, VDAC1, IARS1, TCN1, FGD5, RASSF6, CLIC5, LGALS12, LRRC8A, MYB, CLPTM1, CSF3R, EHMT1, MMP1, TRIM27, NEXN, PLEKHN1, NCOA7, LY75, DAPP1, P2RX1, ZNF518B, DOLPP1, NT5E, SOX6, CRP, FRAS1, PSMD12, AAGAB, SNRPB, AGAP1, AMDHD1, SNRPA1, LYVE1, RAB1A, GFRA2, TBC1D16, FA2H, NFKB1, CRABP2, HAUS1, CYP1A1, REXO2, TRIM14, FYCO1, ACVR1B, AGR2, SULT6B1, SLC46A3, P2RY13, TFPI2, CABLES1, PPM1L, MYO1F, NOS2, ATR, HMMR, CEBPA, HSD11B2, KNG1, ANKRD6, TXNRD1, KLHL23, CDCA7, SAMD1, JADE1, PARD6B, TOR1AIP2, ARSK, SLA, IFT27, RNF39, TAMALIN, KMO, MFAP3, HOXB3, MRAP, SEC24C, ARHGAP8, C5AR1, FLRT2, CLCF1, FGFR3, NOTUM, ART5, ZNF251, ANXA13, RPH3AL, LRIG3, ANTKMT, TUBB6, KATNIP, EFHC2, BCL3, ZMYM6, SCLT1, SLC1A3, TLR2, ILF2, HEXB, SNTB2, RPE65, PELO, BRCA1, SPOCK3, ZNF488, GINS2, GREB1L, PLOD2, SLC4A4, BMP5, VRK2, WARS1, SLC15A3, ARHGAP30, S1PR1, RIOX1, FAM180A, RCAN1, SUSD4, TNFRSF12A, LONRF3, HEY1, ARNT2, PAPLN, NENF, NRIP1, TOR3A, NME5, PZP, TOR1AIP1, CCDC83, COMMD9, CYP2A13, UGT3A2, TSPAN7, TAGLN3, CD300LB, AOC3, SAP30BP, CNDP1, HERC5, MEX3C, WASF2, WSCD1, DGKD, SMIM29, MANF, KIF1A, CNPY3, TNFSF14, PIP4K2B, LONP2, NCBP1, ERCC6L, APELA, LY86, MYOF, ARSJ, MXD1, ETS1, ENC1, FMOD, PAH, EIF4E, SCAND3, TMCC3, VAV2, C1QB, DDIT4L, DTX3L, SWI5, PTPRU, LARGE2, FLT4, COX4I1, TNFRSF9, MYRF, EFCAB7, HNF1A, P2RY1, LYPLAL1, GTPBP4, MYO5A, CPS1, ZNF526, RIPOR2, CGNL1, RELN, CORO1C, DNAJC22, ARF6, LECT2, ARHGAP21, SYNCRIP, PREX2, RAMAC, RXFP3, WNT9A, CYP4F22, ALDOB, DDX18, MTHFD2, PANK1, PTPRR, NFKBIE, RAB7B, NCOA2, GAA, CEMIP2, ENTPD5, LRRC47, ARHGEF11, TOP3A, ACVR1C, SLC9A7, CPSF3, TAOK3, HEATR4, CNTFR, CPT1A, SIM2, CYP1B1, SAMD8, KLF5, CD200, OMD, NFE2L1, AFP, MAP1LC3B, GPR160, SGIP1, NAA30, ZNF189, P2RY12, ST6GALNAC6, AIPL1, TBX20, KYNU, CD5L, CHIT1, ANO1, SRGN, TRIM10, QDPR, GTPBP8, ATRN, SLC1A5, G6PC3, PIP5K1B, TTC22, ATP2A2, COA1, PANK3, ZDHHC3, TMEM68, GJB6, CYCS, ABCA9, MPEG1, GBF1, SLC6A7, BCL2L1, PRAF2, CASP14, MAP1S, HSPA4L, ZDHHC6, ABCA8, ADRA2B, PIAS4, PSMA5, NR5A2, SPOCK2, SLC6A4, PPTC7, TET1, PAQR9, IGF2, PINX1, TCIRG1, RIN3, SPAG16, LCP1, REPS2, WNK2, FABP5, LIMK1, TLE2, SIRT3, HSPA13, GNG12, KIF2C, GRK4, CLEC7A, SELE, ATP7B, KBTBD3, GRAP, TMEM127, PSME4, SNX32, GOLPH3L, SLC2A6, IFFO2, ZC4H2, YIPF5, IGF1, MEX3A, ITGA1, EFEMP1, HEMK1, RNF24, ITGA5, PRR35, PAWR, DNAJA4, CAPZA1, DLC1, MAML3, CFC1, PI15, ALK, FCN2, TRAF2, FAM217A, ARL4A, SGCD, CSGALNACT2, ZNF804B, ABTB3, ZNF385B, MAP4K2, ADCY6, TMEM220, CLDN9, FZD7, QPCT, YEATS4, FAM217B, UCK2, FGFR2, AOX1, DBF4B, TOMM40, CROT, DSG4, SCO1, PAMR1, CAPN14, JHY, NUP50, E2F2, SLC6A15, TRIM56, LXN, KL, ANKRD29, RALGAPA2, GALNT14, NR2F6, SMAP1, PXK, RHCG, OSMR, TGFBR3, HIF1A, MCRIP2, BHLHA15, MAP3K14, CA8, TXNDC16, IRAK2, ACVR1, TRIM21, ABCB1, FREM2, SGTB, RAP1B, PRRG1, TRIB3, SMNDC1, SAMSN1, ABCG2, CREB3L2, BTG1, MGLL, MRC1, APBB2, HYCC1, PCDH9, EPHA6, NDUFAF2, SEMA6D, RCC2, PITPNM3, WEE2, SLC1A4, CLEC16A, WDR76, H2AZ1, KCTD3, HIVEP2, NPR3, PDZK1, STUM, EPHA5, RABGEF1, SLC44A3, DCPH1, GABRD, PPP2R2A, PLAT, NFKBIZ, ETV7, RORA, BMP3, PLA2G15, RSPO1, STX19, GCAT, EDNRB, BID, LIMS1, PPARG, TBC1D8, UBE2QL1, PFKM, CRKL, HACD3, IFNLR1, CFAP418, TSPO, SLC1A2, PPARD, SNAI2, ACOT12, ADAM28, CNGB1, ADGRG3, SIRPB1, NDEL1, PTBP1, DAPK3, UBA1, SLC2A2, CILP2, EPHB2, LYZ, FSHR, TTC5, SHISAL1, DUSP11, PREPL, ATP6V1A, NPAS2, MC5R, TYROBP, MATK, PPP4R4, BCAT1, DHX36, P2RY8, NR3C2, ARL14, GRM8, PKP2, SGCB, FNBP1, CCDC106, SEPTIN6, RGS9BP, FMO4, CYREN, CCDC69, ECM2, NIPA1, MLPH, MIA2, DDX5, USP50, FBXW2, NKX3-1, ZBED1, PRNP, MYOM3, ALKBH1, ALOX5, PLD5, TNIP1, HABP2, PM20D1, EDNRA, IFTAP, SLC16A7, G3BP2, CYSLTR1, ZBED4, DACT1, P2RY10, ACOX2, TMEM140, TENT2, ASMTL, KIF9, FARP1, RIN1, UGCG, PTGS2, TBC1D19, PTGER4, GSDME, RHPN2, DDX49, TMEM263, TKFC, BLK, PPP1R9A, GJA1, ALCAM, CPED1, AGO3, ENOPH1, ZFAND6, MAL2, PCDH20, SCRN2, C19orf38, DYNLT1, ANGPT4, NSUN7, SMYD2, NTRK1, EN2, LGALSL, ACSBG1, KLRF1, SDCBP2, AHSA1, MAOB, PTPRC, RAMP2, ARL10, BRINP3, SERPINE1, BTN1A1, AFG2B, CUX2, ITGA11, NRP2, FERMT3, XIRP2, FAM111A, SYCP1, IGFBP4, PDZRN4, WDR49, MON1A, IL31RA, POLE3, NABP1, DGAT1, CTSK, ACSL4, SOAT1, SOWAHD, IRS2, WWTR1, KLF12, FOXO1, CAPSL, CALCA, FGF3, BLNK, NWD2, SLC35E1, CCDC9B, DCN, RAB11FIP4, IL4R, YTHDC2, L3MBTL3, GTF3A, SFR1, EDARADD, TNFRSF11A, EML1, CCL4, AXIN2, EIF2AK3, INPP4A, STAMBPL1, SGPL1, TTLL6, GALR1, FOXP1, FAM124B, GRPEL2, ACSL1, ADAMTS2, ABCG8, KCTD7, FAT3, RAB25, PDE3A, GPR152, KIF23, JCAD, RAP1GAP2, FANCD2, DPYSL3, KCNG2, SAA1, TMEM61, SAMD9L, HELZ2, C19orf44, TGM3, GPR75, DAB2, OPHN1, RAPH1, SERPINF2, ORAI2, JAK1, UBE2L3, ITPKA, ERV3-1, GPR84, SRPX2, SEC61A1, SNX15, TRIM15, SRGAP2, KLRF2, TASL, RUNX1, SPTBN2, TMEM150C, A2M, SPX, CDH11, FIGNL2, HPCA, NRP1, HPD, DAO, FBXO25, H1-10, SLC1A1, LOXL2, STARD10, ZNF692, CHPF2, FADS1, SLC7A5, TBC1D2, PIK3R4, PPFIBP2, SERPINB10, SEC61B, CACNB2, LEAP2, MAP2K6, GLIPR1, SPCS3, SLAMF6, BTBD9, GLB1L2, SEC16B, PTGFR, CHST11, CTPS2, ESR1, ACTA2, HSPBAP1, TUBB4B, AGMO, SLC71A2, CEP70, ZDHHC11, SNTB1, LRRC59, GASK1A, CHST15, SLC16A14, COL26A1, SNRPD3, CSF1, ICOS, NOD1, PGS1, BCL2L14, OR52E8, DENND1B, ARMC2, SLC17A9, CEP57L1, SAR1A, CCND2, SLC22A5, IDNK, ZNF410, SERPINB8, MMP3, FILIP1, HDHD3, NUAK2, RTP3, TIFA, GAS6, ABHD3, NEIL3, KDF1, CLEC2B, DVL3, RHOA, KIF13A, CYP2J2, CHKA, HERPUD2, PPP2R2D, SULF1, RIGI, FGFRL1, TMOD2, TNIP2, HSPA12A, APOB, DCBLD2, WDR12, SNX24, AHI1, CCR5, LRATD2, TNFSF15, ARK2N, STX5, LTAP1, PITPNB, MPO, ATP6V1D, SURF4, SLC25A34, DYNLRB1, DMBT1, ADAM23, UBE2E3, SP5, SDHAF1, SH2D7, ATP2B2, ENDOU, BAHD1, STARD5, ENTPD3, FNDC1, TRPT1, CYB5A, VMO1, PRKCD, ADAP1, DDIT3, TSHZ1, IL1R1, NCAM1, ADAMTSL2, SLC15A2, NR1I3, TNFSF10, WIPF3, MCM9, PTPRE, ITLN1, TGFB1I1, CSTB, TMEM131L, C18orf63, REL, NAPB, TMEM221, NR1H4, PLAC9, AKNA, CPEB2, FAM107A, FAAP20, KCNQ1, NEBL, EFCAB12, NIT2, ALG12, SGK2, ADCY8, PREX1, HAPLN3, CNN2, CETP, ING2, RAP2A, CCL2, ANKRD28, PTER, TFIP11, CLEC4D, GDPD5, CNR1, NCF2, RARB, MAFG, PTP4A2, DHDDS, AEN, TNFRSF6B, FETUB, OLFM4, CXCL8, BATF2, SHANK3, BAK1, GORAB, MARK2, ADAM19, CD99L2, ADGRG1, ASXL3, NOLC1, ITGB3, NUAK1, C1orf210, ARMC6, ITPRIP, CCNL1, AADAT, E2F8, NR2F1, ABHD15, PTPRO, CISH, APPL2, ACYP1, MANSC1, MIS18A, RUNX1T1, ACSM3, BAIAP2, CSF1R, A1CF, ACTR3, EEPD1, CYLD, ACP6, TNFSF11, BMPR1B, ZMAT4, PTGER1, SOST, TM6SF2, SGO2, EEF2K, CYP24A1, OPN4, DENND2A, CHRAC1, SPOCD1, NPHP4, SMARCD3, ASPM, ASNS, SLC25A51, NPFFR2, DGCR6, GBP1, GPC6, SOX5, COL21A1, ATXN2, SERPINE2, KCNK3, ARL11, ENTPD8, CLN8, MPDZ, MCL1, SPOUT1, GPR171, LARGE1, HSD17B6, MAGI3, TRAF5, THNSL1, HERPUD1, AFDN, SOCS3, SH2B3, DHRS3, ALDH8A1, CYP27A1, ANXA4, CDH2, PIK3C2B, SLC6A6, COL10A1, RSPH9, FLNA, PIGA, HOMER2, SLC9A2, RUBCNL, SLC19A3, TMEM88, ILDR1, ZMIZ2, SLC13A2, SLC9A9, RGN, ABCA13, FPR1, C2CD5, GNAI1, IDO2, LGALS2, CEP112, SORD, RGS4, PIP4K2C, ASB6, KRIT1, EYA2, CENPH, OCLN, SLC48A1, ABCB9, EVA1C, PMAIP1, DYRK2, AK3, TBXAS1, IGFBP1, ZHX3, CFAP100, RORB, DOCK8, ANP32A, ARHGEF37, ICAM3, MGAT3, HSD17B4, PUDP, BBS9, AOPEP, SULT2B1, PLPBP, NFASC, EFCAB6, FAM20C, IGDCC4, TTC32, ANKMY1, LAMC3, PGP, TBPL1, NAGPA, ABCG5, S100A6, ANXA1, CCT2, ADAMTS6, NEK5, SFXN2, SPRYD3, MIGA1, FGGY, SPMIP10, RGS8, SIMC1, ARHGAP40, MYL7, GALNT6, SRGAP1, IL22, VCAN, GCKR, MAN2C1, COLEC10, TCTN1, MYO1D, CFH, SSTR1, BARD1, WNT5A, DPYSL2, IFNAR1, ZBP1, PBX3, CASP7, SLAMF8, RAI1, PLPP4, MAD2L1, OTUD3, SUPT3H, ZMIZ1, LAMA3, NSFL1C, SPEF2, KCTD1, BTNL9, BRD3OS, BLZF1, CAPS2, IQCJ-SCHIP1, P2RX4, EBI3, INTS10, SPRED2, FICD, AANAT, SLC25A30, SULT1B1, SFRP1, ASB13, MSN, SACK1E, ADAMTS3, HMCN1, RAD51B, SACK1G, ATP2C2, TRAF3IP2, CLEC2D, ATP6AP1, ABHD16A, RGS16, RASGRP1, ITGB2, BCL10, LRP4, TMBIM1, HOXA7, FCF1, CARD8, CTNS, PDE12, XBP1, SLC35B1, TNC, GJB7, AGL, TTPA, SNTG1, SORBS1, HIBADH, NFX1, VIPR1, IL22RA2, COL5A2, CDK14, MYLK4, APOBEC1, ETFDH, SNX33, RLN3, SMCO3, STIMATE, QPRT, NOG, MSMB, MAGI2, SORL1, LINGO3, TRAFD1, BRMS1L, ARHGAP5, CORO2B, NR0B1, PUS3, EAF2, ITPKB, LZTS3, SLC68A1, UNG, RGS18, ERG, PCSK7, FSBP, SYNJ2, NUDT13, LDB2, TAPBP, PTCH1, PTBP3, CHL1, CACNA1D, XKR8, ETV1, RND1, ISLR, SIGLEC1, GPR17, ANO5, SYNE2, SDC4, CR2, KIAA1549, MIPOL1, ABCD2, ODC1, RGMA, SNX10, P2RY14, LMBRD1, RND2, CYP27B1, LGALS3, LPAR4, CALCRL, CBR1, CASP10, EDEM3, TUBB2B, HOXA4, C3orf52, TES, PTPN13, SELENOS, ARHGEF17, DISP1, DST, PERP, ZNF2, TIMM17A, GHR, PSMD14, NDE1, RFTN2, PCDH18, ERI2, C2orf69, TMEM106C, HSPB1, ACMSD, DCHS2, JAM2, RBM44, CDK18, CXCL1, HSD3B7, CARD9, CRTAP, MTHFD1L, LSP1, EPDR1, OSGIN2, GKAP1, HK3, HSD17B2, CYP7B1, VAV3, CLIC2, GPX7, SLC39A14, MSH3, ARHGEF5, GPC5, PRUNE1, FREM1, HSD11B1, TENT5A, GBA3, C6orf118, ECI2, AKIRIN2, HYOU1, ARSD, BMPER, TRHR, TESPA1, GGA1, PLEKHG1, PMM2, ASPA, CCN3, LARS1, PCDH12, BCO1, ABLIM3, HS3ST1, PODN, ROR1, PLPPR3, SOCS7, FGF19, YOD1, PTPRD, FGL1, CD22, C21orf91, CLDN3, FOS, PPARA, HS3ST3A1, SARM1, NFIC, TPST1, GLTP, SRSF3, XYLT1, CHST9, SBNO2, PIK3CA, IQCB1, STK17A, PGGHG, CA6, WDR45B, UBE2Z, CLMB, LEF1, ST6GALNAC2, MPHOSPH9, MASP2, ENPP3, SNX22, PRKAR1B, MAP1LC3C, CRLF1, ZNF423, MPZL2, CLRN1, CDH13, C1orf116, TUFT1, DRG2, CTLA4, REN, SLC38A12, NMI, PLA2R1, PDP2, LMCD1, FYTTD1, RBPJL, TRPV4, DNAJC3, TRIM38, CAMSAP3, IFIH1, SLC38A1, EPN3, PTPN2, BSPRY, IQGAP2, VIPR2, EMCN, PRODH, FAP, EIF2AK2, ARLN, SUCNR1, RXFP1, CDV3, XAF1, HSP90B1, WDR17, RHOG, SYTL3, SLC46A2, CYP39A1, FMO1, TIGD1, TERB2, RAPGEF2, ABCA5, TRAPPC6B, KCNC1, CYGB, RXRA, MAPK6, RNF144B, CALHM6, CLDN12, WDR74, STAG2, NINJ1, ARRDC2, CDC7, CITED2, ADORA2A, PPP1R18, ST6GALNAC3, TMEFF2, ZNHIT3, ABCC1, ZNF398, C3orf85, HIGD1C, MARCHF7, RAB30, RAB10, FDX1, PRICKLE1, CNKSR3, RECQL, STK32C, SMTNL2, BORA, IFT25, SH3PXD2A, RAB32, ROR2, HHIP, EPB41L5, ALKBH2, TIPARP, METTL24, ZFP36L1, CDC42EP4, CLMP, GALNT11, KIF20A, SNAP29, BMX, MISP, RNF4, SPHK1, CDA, RBMS3, CSF2RB, DTL, PAQR8, MCOLN3, CYP4V2, STARD4, ANXA2, RALGDS, NTHL1, MRPL42, NIPAL4, TTC28, B4GALT5, THSD7A, SLC26A9, COLEC12, ATP13A2, CERCAM, TGFBI, KDR, FPGS, TTR, PRELP, KIAA1549L, ADGRE3, IHO1, STAT1, TMED4, DSE, ADGRG5, ARFGEF3, DRC2, TRIM2, STK10, ACBD5, IGFBP2, ZPR1, PLPP3, TUBA1B, SLC28A3, BATF, NRAP, MET, TMEM80, POFUT1, KCTD20, IGSF6, EEIG2, DSC1, INSC, PRPS1, LCP2, AK6, POLR2H, CDH10, MARVELD3, RNF43, PDE8A, MAP3K8, DIAPH1, IQCK, CD274, PCK1, CDCP1, SEMA6B, CEP128, NSF, VAV1, IQSEC1, GOLT1B, RBBP8, SPI1, AQP11, PTPDC1, DIPK2A, FN3K, ZNF185, SALL1, KCNS1, CYP8B1, NFKBIA, PARG, AMOT, SOCS1, PSME3, IP6K2, TMEM17, ARID3B, GLYCTK, SAMD4A, TMED7, TRIM7, PLAAT1, IFITM3, MORC1, CREB5, AHNAK2, PTPRJ, NANOG, ALG11, TAGAP, PTGR3, CRYBG1, SLC38A4, GNL2, FIGN, PTAFR, ASAP3, CEBPB, POLG2, ADGRA2, FXYD6, GPR20, FRMPD4, SRC, CAND1, NPW, STS, PTRH2, CEP76, MMUT, TNF, FAT4, PERM1, TMEM11, SIX6, AQP3, SERTAD1, LTC4S, ARCN1, HK2, PLCL2, RAD54B, SMAD3, IPPK, KSR1, IL12B, ENTPD4, MARCKSL1, ALS2CL, RSPO3, EGR3, LYG2, ROBO1, CCDC86, LRP8, GTSE1, NDNF, HPGD, SPAM1, ANTXR1, SESN2, NLRC5, SCML2, ATG13, SESN1, OSBPL10, OLFML2A, SLC43A3, NR4A2, TNFRSF1A, CD69, ATP6V0D2, DBT, GCK, NGEF, EXOC5, SH3RF2, SEC61G, TNIP3, SERAC1, CCDC102B, SMN1, ORC1, RAB20, ISY1, KCTD21, ZSWIM9, IFNGR1, TEK, UBXN2A, HIC1, PLEKHM1, PRR15L, URGCP, ATP8B4, TPH1, CACHD1, WIPI1, DIP2C, ZNF707, FANCB, GNG2, ZBTB38, TMEM165, RUNX2, COL9A3, TMPRSS2, SAXO6, SPARC, PTGS1, LTBP2, WDR83, KCNMB2, CDK19, LRIG1, SEMA4B, SCP2, CDC26, TMEM86A, MTTP, CREB3L1, SLC25A27, CRIM1, MEOX2, CAT, SERPIND1, FRY, SPATS2L, HROB, SLC2A5, IRF8, B3GALT6, SLC5A5, CCDC30, MAFF, PPM1J, CCDC141, HTR2B, BAZ2A, SLC30A7, FSIP1, PKD1, DTNA, CD84, LACC1, EGR1, USP14, HAO2, STRIP2, NCR2, NUDT8, GPA33, SESN3, ANKRD9, HOXA3, PKM, TM4SF5, GYS2, FMO2, EIF2B1, RAD9B, APCS, ZBTB14, MN1, PDGFC, IKBKE, TPCN1, ARRDC3, RIPK2, IL6, ENPP2, MYPN, CRLF2, CPVL, DDX51, RNF213, PALD1, TSKU, HAGHL, MOB3C, CYBB, DDT, TP53INP1, CKB, TRIM65, SLFN14, OSBPL5, C21orf58, ACOT7, FOXO3, THADA, IL10, KLHL3, STEAP4, CFHR5, PRSS23, TEN1, SHISA3, ARHGAP26, FAM161B, ANKUB1, MGAM, MAP1B, MPP7, NID1, PTPRB, UBE2A, STON1, ITGA9, AUTS2, RAB44, IFI35, TCEA3, CTDNEP1, ANKRD1, RARRES1, ANKRD50, WDR1, FAM81A, ZNF347, NFE2L3, MLLT3, FAS, ACKR2, MTUS1, SMOC2, ACSBG2, CES2, KLF11, ADGRA3, ALPL, TCP1, FAM78A, MELTF, UNC13D, ACBD3, CEP95, OLFML3, TARS1, HAO1, LZTFL1, NEURL3, C4BPA, BCL2A1, RHBDL2, IL1RAP, KRT19, ZMYND19, KIAA1958, ARHGEF10, DRC10, CCDC170, EDA, PPIP5K2, MOB1B, KARS1, PGM2, KCNE2, DEPTOR, ITPK1, GRAMD2B, STAB2, NRBP1, RHOU, EIF3B, ZAR1L, CAV1, PRR36, FNDC9, HLCS, ADH1A, TTI1, CYFIP2, RBP4, CSF2RA, ABCB11, SERPINB6, RNF114, DOK2, EIF4A1, PPP1R1A, AKAP3, HES1, ITGB7, KANK1, TSHZ3, IL6ST, SLC23A1, LIPG, TWF2, TRERF1, C3, PLA2G4C, ZBTB25, EMP3, HEPH, CRACDL, PLCH1, RPL7L1, NRROS, FCN1, CYTH4, CCDC159, IL7, PIK3R5, ME1, PRC1, PGD, ARAP1, PALMD, AQP6, UNC5C, SH3TC1, SAAL1, H6PD, IKZF1, FMNL1, B3GAT2, SRPRA, REEP6, IRAG1, ALPK1, BCAP29, PIP5KL1, TESMIN, SLC25A29, TELO2, CDIN1, FANCC, IFRD1, RNF130, PRIM1, MEI4, SEPTIN7, COLEC11, VIP, E2F5, TACC1, ZFP36, MNAT1, TMED10, STK40, USP4, PISD, PFKFB4, OSBPL3, MYRIP, ZNF827, LRRC42, PLA2G4F, PTH1R, MID1, DSG2, B3GLCT, FOXP2, C9orf152, SERPINB4, SLC26A8, SETBP1, WT1, PCYOX1, SYDE2, MALT1, PLEKHH1, THBS2, CHST2, MMP13, TLR5, ZNF653, AIFM3, S100Z, CCT5, TFEC, SSPN, MRGPRX4, APOL2, THYN1, EMP1, NOX1, PSMD13, SLC25A15, PLCD1, BEST1, PTPN3, HBB, CLMN, SEMA3C, SDF2L1, CASP1, STK3, TBC1D4, CAPN1, RBM17, RANBP1, CBFB, USF3, GPR45, TMEM108, MYO7A, SLC31A2, CCL3, KIAA1217, RANGAP1, LILRA6, ETV4, CDKL1, CFAP99, UGGT2, B3GNT5, RIOK2, SPATA2, NBEAL1, DDX60, DESI2, TFPI, PSAT1, GJB1, EPPK1, DOCK10, ANKRD66, MOB3A, DUS4L, MR1, ERO1A, ARRB1, LIMA1, PDE8B, PLEKHO1, KCNE3, NTSR1, MPPE1, ANKH, RBPMS, PLEKHB2, G6PC1, DZANK1, VWA3B, KLHL38, BIRC6, WASL, ATL2, SHMT1, LDLRAD1, IRF1, DHX30, SHISA2, ABCC2, NKAIN3, DHCR24, BRIX1, RAB27B, TCF7L1, CHRM1, MAP3K15, VCAM1, SLC36A1, BTG3, DRP2, ARF4, LMO7, ACKR1, IRF3, SAMD10, FAM47E, EPCIP, RP2, EXOSC7, IRGC, ZNF532, SSTR2, HDGFL3, PHLDB2, TMEM168, NUP42, HSF2BP, ME2, SAMD12, SEMA4G, PFKFB3, EMILIN3, NSUN2, CD83, PRDM1, ETF1, NFIA, AK9, NUP35, PDIA6, SQOR, IL20RA, CCNY, ALDH1A2, TNFAIP6, TICAM2, TMEM35A, GRK3, MARS2, GAREM1, RASL12, ACAD11, CENPP, TMEM79, RNF215, RAPGEF4, DRC5, DCDC2, SPINK6, ACSL5, CLEC12A, NLGN4X, KIF26B, GMDS, ABHD13, LRRC70, PRDX1, UGT1A1, ACACB, GTF3C1, TLR4, PIM1, IL17REL, GLUL, LPCAT3, CCDC171, PIK3AP1, TMEM242, GPRC5B, SELP, FADS2, ZNF316, MARVELD2, RPS19BP1, TACO1, GUCY2C, XKR9, ABLIM2, ICA1L, STXBP5L, ZBTB18, AKAP12, TIGD4, GGPS1, GALNTL6, DNAAF4, PXDN, SPATA20, HRH2, PFKFB1, HR, FRMD3, IL15, CACNA1I, PDE4B, ID4, ADAM12, ARHGEF2, KLF15, NKD1, CENPL, CBX5, MCTP2, HIGD1A, MMP27, IFNG, THAP5, TNIK, SLC41A2, TIMM23, GARS1, MISO1, ITGA6, TMPRSS6, RIPK3, IL18RAP, STMN4, FGD2, PDGFRA, FOSL2, SLC7A10, WDR77, POLR1B, TMEM14A, TPCN2, VMP1, DDX28, INPP4B, ENKUR, PIK3IP1, COBLL1, SLC11A1, TRIM47, ULK1, LPAR6, TMEM268, MYO16, MKRN2OS, DSEL, DHRS7, TIE1, ZNF521, AKR1D1, EFHD2, MLKL, CXCR2, ZNF469, MBD2, AADACL4, TNFAIP8, CDC42SE1, THBD, OFD1, CRAT, ZYX, CCL5, SERGEF, MYBPH, TGDS, SFMBT1, ZNF512B, PLCB4, SCARB1, SLCO4A1, STOM, FBLN2, SYN2, DNAH9, PLN, VDR, XPC, LTB4R, LAMA4, CSRNP3, PSTPIP2, MICALL1, FAM199X, LYRM9, EOGT, MERTK, ESPL1, RIPPLY1, SEC22C, IRF6, PAQR4, EHD1, C16orf46, WRNIP1, CD109, TXNRD3, FASTKD5, SST, NCF4, PPP2R2C, PDCD2L, FMN1, RAN, CHST10, PNMA1, LRRC8D, RERG, WNT5B, FABP4, CALR, CDKN1C, RC3H1, HYAL2, SNRPD1, S100A12, MEF2C, ARPP19, TBX3, ETV6, FH, PLA2G6, IL12RB2, THSD1, GSAP, UPF1, ANKRD26, EOLA1, SURF6, RDH10, PIK3C2A, CEP350, ARHGEF9, IGFALS, PAK1, PLCE1, LRRC17, ATP6V1E1, WDR27, NME4, SERPINA1, MEGF9, NRDC, ZNF704, TIAM1, HAGH, CEP63, LGALS4, GPR65, EPB41L4B, PLK3, TOP1, KLHDC3, P2RY11, DCSTAMP, NEK10, COMTD1, PCMTD1, TPST2, BLOC1S3, TSPAN11, KIAA1671, SLC12A2, DNAJB14, SLITRK6, CCDC80, CYSLTR2, PTPN1, VRTN, SHPRH, RBM43, SLC16A2, LRRC58, HORMAD2, MATN2, NR2F2, FARSB, KLK13, GLI2, SIRT4, TBX22, SLC37A1, GIMAP7, ACADSB, MMAB, NCR3LG1, PGAP4, DNAJC10, THNSL2, ERP44, SHANK2, POFUT3, PMPCA, RAC2, NARS1, NEGR1, ADGRE1, DMD, KLHL14, ADHFE1, SLC25A48, BTN3A3, KIFC3, CTSG, TLR3, COQ10B, SMAD1, PPP1R3C, MMP9, TECPR1, BMP10, HMOX1, GAB2, CSAD, MVB12A, PARP14, NUDCD1, RADX, SLC38A7, NAGLU, SLC61A1, TMT1A, JRK, RAPGEFL1, DPP10, MBTD1, PEDS1, FBXO5, CMKLR1, CLEC3B, SIDT1, GATA6, GRK5, DUSP28, ABCA4, NCOA4, PSMD11, DOP1B, DNMT3B, POF1B, MFAP3L, RABGGTB, AMIGO2, TRMT10A, LRRC4, FBXO39, HSPA8, ANKRD22

Column: Table_3.xlsx-DEGs_in_CG-vs-IG96-Symbol
Genes (394): RIGI, COL15A1, NCAPD3, STEAP4, EMP3, IGF2, CYP2J2, ADGRE1, FADS1, MYOF, SULF1, SLC22A2, XYLT1, ASPM, DCSTAMP, MYO1F, PKN1, KIF23, ARHGAP30, ATF5, TLR5, CTSL, CKAP2, ZP1, MANF, ESPL1, KCNE3, GPR183, VIM, ADCY7, UCHL1, H1-2, TLR4, CENPC, COL17A1, OAS3, P2RY8, ASAP1, ANO1, STT3A, SHCBP1, SACK1D, CLEC2D, ARHGDIB, RASGRP1, DCK, BCL2L15, ANKRD22, PLEKHG2, NIN, E2F7, ACOX2, PIR, CTSK, CD5, TMED10, MTFR2, SLC1A5, MRC1, HSPA12A, CUX2, SAMSN1, COL10A1, SLC2A11, IL1R2, TUBB6, KIF2C, CD226, HYOU1, SAA1, TGFBI, SLC6A7, CDCA2, SIRPB1, PIM1, CCL2, A2M, BYSL, AKR1C3, HELB, RCN1, CHIT1, FN3K, ACAP1, HSP90B1, IL7R, CYTIP, PZP, RLN3, PRODH, CEP55, SLC1A3, SH3BP1, PDIA6, PSPH, LGALS1, RACGAP1, PCDH10, IFIT5, STK17A, ITGB2, NOS2, CYRIA, TAFA4, LRRC19, OSMR, LCP1, CMTM3, ARHGEF5, CLEC4D, IL22RA2, TCN1, SLC11A1, ANLN, SELP, CMPK2, MMP1, PFDN5, ADGRE3, NIT1, SLC5A3, UBE2C, ADIG, CD247, ERC2, MBOAT1, TBX3, DAPP1, LPIN2, RAC2, GLIPR2, BMP10, RAP2A, CSDC2, CYBB, GPR141, ANXA1, SOCS3, CD8A, PIK3R3, BIN2, MASTL, DOCK8, TIAM1, CCNB1, MECR, BCL11B, TRIM10, EGR1, PPIB, IKZF1, ECM2, ALOX5, LYZ, ARHGAP28, GADD45B, SLC6A15, ATXN2, TLN2, AQP3, CENPN, POLQ, CYTH4, PNMA1, TFDP2, TRIM27, PTPRO, CARD9, GLIPR1, NCAPG, AOAH, CDH10, ITGA4, PI3, ANAPC5, HACD4, NCF2, RRM2, CENPL, PTGER3, GINS2, AFAP1L2, USP18, IFIH1, P2RY1, DDX51, TAPBP, DIAPH3, PBK, RIPOR2, ACSM3, FTCD, WNT9A, CAPSL, DDX60, IKBKE, COMTD1, GGCT, VAV1, CCN1, CENPI, SRGN, MAP3K15, SLC6A12, NCF4, CSF1R, CSTB, NCOR2, LYG2, LTB4R, ERCC6L, CCL3, ABCA5, TYMS, KIF14, NUF2, METTL24, SKA1, SMOC2, ARAP2, FST, ME2, CCR5, SALL4, EEF1B2, SEPTIN6, EMB, ABTB3, BUB1B, SAT2, MANEAL, CHRM1, CMKLR1, PRC1, ATP13A2, DLGAP5, NUSAP1, NEK2, FCN2, SLC16A7, RIPPLY1, CD28, FABP7, CYP2A13, TF, PIK3R5, EIF4A2, MPO, IGSF6, SEC61A1, INCENP, CRISP3, SSR2, NOP56, CCNF, SLC2A6, SLC5A5, LPAR6, VSIR, SERPINB10, TVP23A, ARHGEF19, ADAP1, FABP5, APCS, PTAFR, ACAD10, CNDP1, TRIM17, KIF4A, SIRT4, CDCP1, ADAM19, MEIG1, CALR, NT5E, CSF3R, ARMC2, FOS, TYROBP, ARRDC3, ITPRID2, PRKAA2, TAGAP, DNMT3B, RASSF2, FBXO36, CRP, SPI1, ATP6AP1, PTPRC, FADS2, URGCP, PLCL2, ECT2, MRAP, APBB1IP, APOA1, GPA33, SLC26A4, FCN1, KLB, NAAA, ISLR, CDK1, GPR65, HSPB6, RBPJL, GFI1, PRKCD, STK17B, QPCT, C10orf71, NIBAN1, DCTN3, ANKUB1, PARVG, CASS4, MGARP, RAB25, NDUFAF2, FADS6, MALT1, PLK1, GRAP2, ANXA2, TMEM269, TCF7L2, UCK2, VIL1, SKAP1, FAP, PDIA4, WDR62, IGLL5, MIS18BP1, MS4A1, UNC13D, ABCD2, TOP2A, CSTA, CHKA, POSTN, CCNB2, S100A12, PPBP, CENPS, GPX7, TPX2, HERC5, ADGRG5, PARPBP, NDC80, TIGD4, ITK, CPQ, DOCK10, GPAT3, SERPINB4, MSN, MERTK, RAB44, BMX, TASL, KIF24, GJB1, DOK2, ZDHHC11, SOWAHD, BICC1, PERP, SYNE1, IQGAP3, C3, AURKA, MMRN1, MMP9, PEAK1, GRK4, MCUB, MX1, CENPE, BCAT1, KRTCAP2, ASPA, BTN1A1, PREX2, THPO, PLA2G4C, GALNT6, BCL2A1, PPP1R18, PREX1, KIF20A
